Paper: PMC5830912
Source: Rummagene, which extracts columns of genes from supplementary tables. Genes are given as human symbols even where the study used another organism, and not in the table's order.

Column: mmc3.xlsx-Sheet_1_-_GFRA1_specific_genes-GFRA1_specific_genes
Caption: melanocyte cell adhesion molecules (MCAMs) as having highly similar expression profiles (Figure 3B and **Table S2**)  Table S2. Short Time-series Expression Miner Table of Genes with Expression Profiles Similar to GFRα1, Related to Figure 3
Genes (86): ACSS1 ACTL6B ADCY8 ADM2 AREG ARHGEF9 ARPP21 BRINP1 BRINP2 CCDC121 CCND2 CD93 COL26A1 CRYGS CTSE DGKG DRD5 DUSP6 EGR2 EHF ETV5 FGF9 FMN2 FMO4 GABRR1 GAS1 GFPT2 GFRA1 GPA33 GRIA3 HEPH HOXC13 HS3ST3A1 HS3ST3B1 IFIT2 ITGB2 JDP2 KCNC2 KCNJ15 KDR KLK13 KRT7 LBH LHFPL7 LHX1 LMX1A MAGEE2 MAMLD1 MME MMP15 MRC1 MSMB MTUS1 MYH2 NEFM PAK6 PARM1 PAX8 PCDH1 PHLDA1 PIPOX PLVAP POU2F3 POU3F3 PPP1R17 PRKAG3 PRRT4 PRRX2 PTCHD4 PTGS2 PTPRN2 RASL11A RHBDL3 SHISA6 SPI1 STK32B TBXT TCL1A THNSL2 TLR3 TMEM132E TUBG2 VSX1 WIF1 XIRP2 YPEL4
